Gene lists read by software from the paper's tables and supplementary files (Rummagene). Names were converted to human gene symbols, whatever the organism studied; row order is not kept.

Genes (286): FZD5 BDNF INHBE PLAUR CCL4L2 BTC WNT2 FGFR2 ADGRE5 ENTPD1 CKLF CCR4 ITGAL ACKR4 CNR2 FZD4 CD244 XPR1 FPR1 CLEC2D TNFRSF11A GHRL EPHA4 AGER CD274 LILRB1 CCL23 LILRB2 CCL3 ERBB3 ACKR3 CCN3 IL1B KITLG CD34 CD96 SPN SELPLG OSM IGF2R EGFR EFNB3 LIF ACKR1 IL10 IL33 JAG1 TNF SEMA7A TNFSF10 TNFRSF1B SEMA3A TNFSF9 RPS19 CEACAM6 NETO2 TNFRSF10D PLXND1 VIPR1 EPHB4 FGF23 TGFBR3 NTF3 NCAM1 ADRB2 NTRK2 GPR35 LGR4 CADM1 CCR1 CD58 SEMA3C SMO NMUR1 NOTCH3 AGTR1 CD22 FPR2 BMP4 FLT4 FAM3C PTN MARCO F11R IL15 SLC1A5 CCL19 ENHO HAVCR2 SIGLEC1 TNFRSF4 TYRO3 FLT1 GRIN2C CD47 JAM3 PTPRK SEMA4G IL11 HGF TNFRSF25 NGFR COPA PDGFD TGFA PTGER4 CCL15 EPHA2 MSTN HEBP1 DLL3 PILRA INHBB CD226 EFNA3 FAM3B DPP4 IL7 EPHA1 EPOR PTPRZ1 SEMA6D CD44 ROR1 PDGFC ANGPT1 CCR2 IGF1R LTB INHBA BAG6 TEK AREG NOTCH1 SEMA4C CELSR3 GDF11 CD200R1 CXCL12 MET EPHB2 HBEGF TNFSF13B CCL20 CSF1 GALR1 EFNA4 BMP5 CCL5 MS4A4A TNFRSF1A VSIR CCR10 VEGFC BMP6 GDF6 IL34 CCL4 C3AR1 ALB ADGRV1 CCL3L3 CELSR2 PTPRS CCL13 IL16 OXTR PDGFRA IL1RN GAS6 MRC1 CD86 FGFR3 ADGRG5 AXL CCL28 MRC2 CALCR PGF RARRES2 SELE DAG1 CCL27 JAG2 CLCF1 GRN NTRK3 TNFRSF12A SIGLEC10 TNFRSF9 FGF7 EPHB1 MC1R EFNB2 TGFB1 ADM2 BMPR1A ERFE SORL1 P2RY6 BMP7 IL15RA LRP1 ALOX5AP ADM KDR SIRPA GDNF CX3CL1 ASGR1 NTS C5AR2 FGF9 GLG1 AMH DSC3 NCR3LG1 NOTCH2 NOTCH4 GDF7 LSR NECTIN1 DLK1 APP DLL4 SEMA4D FGFR4 ACVR2B ERBB4 PDGFRB CD38 LTBR NRG4 TNFRSF14 ANTXR1 NRG1 CCR5 FAS SEMA3F CXCR4 TNFSF11 INHBC NECTIN3 WNT5A CD209 COLEC12 CD24 ESAM SELL DDR1 CLEC4M SCGB3A1 ALCAM EFNB1 CCL14 CCL2 CD83 NPPC EPHB3 FPR3 VEGFA SLC7A1 C5AR1 SORT1 NECTIN4 ROR2 KL NECTIN2 FGFR1 BMP2 VEGFB IDE CXCL9 RSPO3 ARF1 FZD1 KLRG1 LILRB4 GAL KLRF1 FZD3 RIPK1 DSG2 FZD2 MIF SCTR
Column: EMS151900-supplement-Figure_5_Source_Data.xlsx-16_PCW-gene_b

Genes (315): ALOX5 ESAM CD48 COL11A1 CCL4 COL12A1 NGF ADCYAP1 EPO NPR2 GAL CCR1 MADCAM1 EFNA4 PGRMC2 NCR3 NRP2 HLA-G NTF4 NRP1 FGFR4 ADGRL1 CD47 GRIN2A LAMA3 COL24A1 AVP VEGFA COL3A1 FCGR2A TGFB2 TNFRSF13C KLRB1 ADORA2B CXCL10 RSPO3 COL4A4 COL22A1 WNT2 TNFSF9 MIF EPOR TNF FZD7 CXCL5 PTGER3 NOTCH1 PTHLH EGFR COL6A3 SPP1 CCR2 CD74 LRP5 PDGFRA CD44 NCAM1 ADORA3 TNFSF12 PTGIR CD46 TNFRSF10B COL14A1 TNFRSF10C COL5A1 GRN DSG2 EFNA1 TYRO3 COL4A3 CD72 IGF2 FPR3 KIT FLT4 XCL1 VEGFD THY1 LGR4 CCL3 CD52 FFAR2 SCT NGFR PTN LAIR1 GDF9 GP1BA ICAM4 CD28 COL2A1 CD1D CXCL11 NPR1 TEK CXCL12 ADORA1 MSTN COL16A1 COL6A6 ERBB4 IGF1 COL26A1 CADM1 SELP TNFSF10 BDNF KNG1 SPN INHBE C5AR1 TIMP1 F10 TTR ACE2 KDR TNFRSF1A SIRPA SCGB3A1 NMU ADGRV1 CD226 CD96 PLXNB1 VTN ACVR2A SEMA3E EPHA1 CD6 CALCR CD200 CCL5 CSF1 CCL2 CXADR LGALS9 COL4A6 PLXNB2 COL6A1 RLN1 PDGFB FGFR2 EFNA3 CCL4L2 CXCL17 IL15 CD2 NRG3 DLL1 THBS1 PODXL CCR6 NECTIN1 COL4A1 ANXA1 IDE COL5A2 C3 JAG1 EPHA4 FZD9 CD55 TNFSF11 WNT3 JAM3 EFNA5 FN1 SELL PLD2 GPR19 CCL16 DLL4 PDGFRB CALCA GRIN2D NOTCH4 PLAUR IL16 NAMPT NECTIN2 COL9A1 FGF18 AGT WNT2B TNFRSF1B CCR10 CXCL2 COL6A2 COL13A1 HLA-DPB1 PLA2G2A RLN2 EPHB3 HLA-C FAM3C PECAM1 ICAM2 PDCD1 ACKR3 LAMC1 COL4A5 NTF3 COL11A2 TGFB1 TFRC ERBB3 WNT4 HLA-F JAM2 CCL21 SEMA7A CSF1R COL21A1 MDK DPP4 CD99 CD160 PTPRC TNFSF14 EPHB1 CX3CR1 CCL19 CDH1 CMKLR1 FGFR1 ACKR2 CEACAM1 COL1A1 CXCL1 FLT1 EFNB2 LRP6 F2 IFNG TNFRSF10A COPA EPHB2 CSPG4 SEMA4A COL7A1 VCAM1 APP GDF11 CCL3L3 MERTK NRG1 SELE CADM3 CXCL8 NRG2 EPHB4 DLK1 HGF NPR3 COL19A1 KISS1 COL15A1 MET F11R BMP2 TNFSF15 ICAM1 TNC LAMP1 COL9A2 TNFSF4 PDGFA EPHB6 COL1A2 FGF10 PF4 FBN1 PLXNC1 CRTAM ADRB2 GPR37 IL1B NOTCH2 CLEC2B LTBR BMP8B DSC2 WNT5A COL8A1 C5 CD40 TBXA2R COL9A3 TGFB3 HLA-DPA1 PLG FGFR3 PVR AXL FGF7 POMC CCRL2 COL18A1 ANGPT2 ICAM3 TNFRSF11B COL4A2 COL27A1 BMP7 PROS1 DLL3 FZD6 EREG ADGRG5 EPHA2 EDA OXT LRP1 APELA GALR2
Column: EMS151900-supplement-Figure_5_Source_Data.xlsx-16_2_PCW-gene_a

Genes (298): NETO2 PDGFRA GHRL FPR3 CCR2 CCR5 ROR2 NCR3LG1 NMUR1 LCK MRC2 IDE CCR10 HAVCR2 LILRB4 FZD8 TNFRSF10D PTN SLC1A5 EDA2R TEK CCR4 MET ANTXR1 ADGRG5 ACKR4 GRIN2C EFNB2 CCL2 CD274 TNFRSF1B EFNA4 GAL ERBB4 PDGFRB NCAM1 CADM4 NTRK3 RIPK1 SEMA3A RPS19 PILRA LIF LRP1 FGF9 MIF KISS1R ANGPT1 MRC1 IL11 MARCO TGFA EPHB4 CD58 VSIR RXFP1 NECTIN1 SLC7A1 TNFRSF1A CELSR2 EGFR FZD2 SELE APLNR DLK1 ROR1 SMO FGFR4 KL DAG1 CCL23 FAS IL34 GLG1 AREG FGF23 TNFSF13B CSF1 SEMA3F EPHA4 GRN FPR1 SEMA4C TNFRSF9 C5AR2 C3AR1 FLT4 PLXND1 FGFR2 IL15 CCL3L3 SEMA7A FZD3 NTF3 P2RY6 LSR BMP4 TGFBR3 FPR2 CD83 HBEGF CCL4L2 SIGLEC10 EPOR GDF10 INHBE ACKR1 AXL SCGB3A1 ENHO DPP4 ADCYAP1R1 ADGRV1 FZD4 CCL13 EPHB2 EFNA3 EPHB3 PGF MS4A4A CD22 LILRB1 PSAP CCL20 KLRG1 CCL5 KITLG MC1R WNT2 NGFR PLAUR ENTPD1 FGF7 ITGAL NOTCH3 INHBB FGFR1 CXCL12 ALB PDGFD DDR1 CLCF1 BAG6 GAS6 AMH IL7 TNFSF9 CLEC4M ESAM EPHA7 DLL3 HEBP1 NOTCH4 ERBB3 SIRPA ACVR2B CXCR4 CCR1 IL15RA PTGER4 EFNA5 BDKRB1 NECTIN2 FZD1 TNFRSF11A JAM3 GDF6 NTRK2 TNFSF10 EPHA1 LTBR PTPRS IL1B BMP2 SORL1 NRG1 CCL15 KDR WNT5A BDNF EFNB1 VEGFA CELSR3 CX3CL1 CCL3 WNT4 FAM3B ALOX5AP TNF FZD5 ADM2 GPR35 DSC3 CD200R1 ARF1 TGFB1 NOTCH1 FAM3C SORT1 FLT1 AGER CD209 ALCAM CD38 IL1RN ERFE TNFRSF4 NECTIN4 PTPRK CCL4 PDGFC BMP6 SEMA6D GDF7 ADRB2 NTF4 ACKR3 LILRB2 CCN3 CXCL9 CCL19 CCL14 GALR1 IL16 CADM1 FGFR3 IGF1R SELPLG LGR4 INHBA VEGFC PTH1R JAG1 NPPC GDF11 APP HGF CLEC2D MSTN SPN F11R BMP5 CNR2 SEMA4D DSG2 RSPO3 IL10 XPR1 CD47 C5AR1 SELL LTB ADGRE5 BMPR1A TNFRSF14 TYRO3 NOTCH2 SIGLEC1 AGTR1 SEMA4G CKLF IL33 CCL28 KLRF1 CD226 EPB41L1 CD44 DLL4 EFNB3 CD244 IGF2R TNFSF11 CD34 VIPR1 EPHA2 CCL27 CD96 OXTR SEMA3C COPA EPHB1 CADM3 OSM WNT3 LGR6 TNFRSF25 BMP7 COLEC12 CD24 ADM CALCR GPHA2 TNFRSF12A RARRES2 VEGFB CD86 NRG4 NECTIN3
Column: EMS151900-supplement-Figure_5_Source_Data.xlsx-16_2_PCW-gene_b

Genes (329): KIT WNT3 COL11A2 CCL4L2 NPR1 FFAR2 EFNB2 MST1 FZD7 LAIR1 EPHA4 HLA-DPB1 EFNA1 GRN CD44 CEACAM1 CXCL2 CCL25 HLA-G WNT7A DLL3 ERBB3 CXCL1 PECAM1 CD55 PTHLH FGF7 LAMC1 PDGFA AGT F10 HGF FPR3 CCL21 ANGPT2 FGF2 SELE PLG ADGRV1 EFNA4 CCR1 PVR EGF COL4A5 PTGER3 CCL3 IFNG NPR3 EPHB6 CD96 F2 COL26A1 HLA-DPA1 NAMPT SEMA4A TTR POMC FN1 CSF1 TEK COPA SEMA7A CALCB SIRPA NRG1 RLN2 COL4A2 COL4A1 COL9A2 MADCAM1 DLK1 ADORA3 PLAUR IGF1 PDGFB NECTIN1 TIMP1 TNFSF14 NOTCH3 COL27A1 NPPA DSC2 CD52 COL6A6 WNT2 CSPG4 MET C5AR1 CADM1 NRG2 CCR6 IL16 TNFSF10 PDGFRA EREG ANXA1 COL8A1 INHA GDF9 COL13A1 JAG1 PF4 CXCL17 GDF11 COL12A1 CCL5 VTN KLRB1 CCRL2 APELA ACKR2 FGFR4 GPHA2 TNFSF4 INHBE EPHA2 NCAM1 CALCA ERBB4 FGFR3 TNFSF12 ACE2 DLL1 CD200 ADORA2B IGF2 EFNA5 NOTCH2 NTSR1 XCL1 GRIN2D TBXA2R TNFRSF11B CMKLR1 SPN FGFR2 FAM3C ICAM2 CD99 ADGRL1 CXADR PLXNC1 GPR19 CCR10 FZD6 PYY MMP2 CXCL8 COL21A1 COL1A1 FGF17 CORT CCL4 JAM2 LTBR CD48 NRP2 RSPO4 HLA-F PLA2G2A EPHA1 CD1D FLT4 NCR3 GALR2 MERTK COL16A1 NOTCH4 CD72 TNFRSF13C CADM3 PODXL TGFB1 KDR LAMP1 LRP1 LGR5 NPR2 WNT5A COL2A1 C3 EPOR NMU CD226 CXCL12 COL5A2 TNFSF11 SELP THBS1 ICAM3 IL15 EFNA3 CD6 CXCL10 PTPRC LGR4 EPHB3 FGFR1 EPHB4 CRTAM F11R BDNF PROS1 CCL3L3 SCT ADORA1 FGF18 EPHB1 ADRB2 NECTIN2 GAL PDGFRB COL18A1 LGALS9 COL3A1 APP NOTCH1 FBN1 NGF TGFB2 JAM3 COL9A1 VEGFD CXCL11 COL6A2 CD160 FGF10 MDK PTGIR COL14A1 NRP1 SELL THY1 LAMA3 OXT COL4A3 LRP6 TNFRSF1A ICAM4 NRG3 TNFSF15 CX3CR1 CCN6 AVP AXL EPO COL19A1 ALOX5 TNFRSF10B DLL4 TYRO3 CCL16 LRP5 VEGFA CCL19 VCAM1 BMP7 FGF1 RLN1 TG CD2 TGFB3 CDH1 COL4A4 PGRMC2 WNT7B TFRC COL5A1 IL1B CXCL5 COL24A1 CCL2 ICAM1 PDCD1 COL4A6 CLEC2B ACKR3 COL1A2 EPHB2 FLT1 SPP1 C5 CD28 TNC BMP8B CD47 VWF SCGB3A1 TNFRSF10A IAPP COL7A1 CALCR CD40 CCR2 COL6A1 TNFSF9 ESAM DSG2 GP1BA TNFRSF1B MSTN NTF3 MIF COL11A1 CD46 FCGR2A CSF1R CD74 COL6A3 PTN COL22A1 SEMA3E COL15A1 TNF TNFRSF10C PLXNB2 HLA-C DPP4 ACVR2A NGFR PLD2 ADGRG5 PLXNB1 BMP2 FZD9 IDE COL9A3 WNT2B EGFR
Column: EMS151900-supplement-Figure_5_Source_Data.xlsx-17_PCW-gene_a

Genes (305): ERBB4 FPR2 IDE CX3CL1 ESAM SIGLEC10 RPS19 TNFRSF1B EPHB3 TNFSF11 ADM CD209 APP DLL4 ALOX5AP GRN CD24 NECTIN3 NECTIN1 C3AR1 TNFRSF11A FGFR3 JAG1 CD226 LIF EPHA1 CALCR SELPLG DDR1 CCR10 FPR3 GDF10 BMP4 NPPC KLRF1 WNT5A CXCR4 NCAM1 CD274 ANTXR1 PDGFD ASGR1 TNFRSF12A CSF1 CCL14 SEMA4G BAG6 GDF7 SEMA3A MSTN SMO BMPR1A SEMA6D EGFR IL1RN FZD5 MRC2 F11R MARCO KDR CCL4L2 PTPRK FZD3 LCK APLNR SEMA3C RXFP1 MS4A4A NGFR NTRK2 EPOR ROR1 FZD2 CCL2 SEMA4C PTPRS CCL27 MC1R ALCAM SELE CCL19 RIPK1 PTH1R CADM4 FGF9 SCGB3A1 CD58 TNFRSF4 VEGFC EPHB4 FAM3B EPB41L1 EFNA3 SEMA3F GAL GDF6 JAG2 PDGFC SIRPA CCN3 PTGER4 KL PGF NRG4 KITLG VIPR1 TNFRSF1A LILRB4 CD44 ROR2 NETO2 NPY1R GLG1 BMP5 CLEC2D EPHB1 FGFR1 PLXND1 AREG SSTR1 TNFRSF9 TNFSF13B IL15 SIGLEC1 C5AR1 SLC7A1 GHRL C5AR2 SEMA4D CADM3 TGFB1 ENTPD1 EFNA5 NOTCH3 CCL3L3 SLC1A5 CELSR3 AGTR1 ACKR3 IL10 ADGRG5 NOTCH4 FGFRL1 EFNB2 NTRK3 IL11 TGFBR3 LILRB1 DPP4 IL15RA P2RY6 KLRG1 CD86 ACVR2B LTBR CD38 ARF1 GAS6 GRIN2C CD83 NECTIN2 CLCF1 DAG1 TYRO3 INHBE PDGFRA PTN CCR1 CD34 CCL5 IL16 CXCL9 ADM2 LSR CCL28 IL1B DSC3 AMH DLL3 TNFRSF14 HBEGF MST1R CCR2 AXL TGFA SORL1 FGF23 NPR2 TNFRSF25 EPHA4 CXCL12 FGFR4 FLT1 IL33 CLEC4M TNFSF10 WNT3 ENHO PDGFRB COLEC12 ADRB2 GALR1 ITGAL PLAUR IGF1R MET VSIR FGF7 VEGFA OSM LDLR EPHB2 FAM3C NPR1 LRP1 PILRA SORT1 ERFE BDNF EPHA2 WNT7A CD200R1 NOTCH2 FZD4 OXTR CD244 TNF CADM1 BMP7 MIF DLK1 ERBB3 NTS FLT4 VEGFB HEBP1 IL34 TNFRSF10D EFNB1 GDF11 ACKR4 ALB CCL3 CCL15 NPR3 BMP6 NMUR1 CELSR2 ADGRE5 DSG2 BMP2 CKLF SELL PTPRZ1 CCL23 CCL4 MRC1 XPR1 CNR2 EFNA4 ANGPT1 NCR3LG1 SEMA7A NOTCH1 IL7 EPHA7 HAVCR2 GPHA2 TNFSF9 NECTIN4 CD47 FGFR2 WNT2 LILRB2 CD96 NRG1 CCL13 SCTR SPN INHBA COPA EPHA6 JAM3 FAS FZD1 NTF3 CCL20 IGF2R AGER INHBB RSPO3 HGF EFNB3 TEK FPR1 ADGRV1 LGR4 LTB RSPO4 CD22 RARRES2 CCR5 EGF ACKR1 GPR35
Column: EMS151900-supplement-Figure_5_Source_Data.xlsx-17_PCW-gene_b

Genes (345): COL11A1 NOTCH4 ALOX5 PDGFB NOTCH1 CD200 CD47 LAMP1 WNT2 ACKR3 TNFSF15 DLL3 IGF1 NAMPT CD46 VEGFD NGF MDK CCL21 FGFR2 COL2A1 WNT7B RSPO2 GPHA2 CCL5 KNG1 SCT TFRC HLA-G LAMA3 TTR COL6A3 THBS1 CCL3 CD1D ESAM TEK ADGRL1 MADCAM1 TBXA2R FFAR2 COL12A1 IL1B FPR3 DSG2 CCR6 ICAM4 GUCY2C CALCR BMP8B DLL4 NRP1 TIMP1 COL1A2 CCL16 EFNB2 EDN2 VCAM1 ERBB3 KIT TNFRSF11B LGR4 CALCB PLA2G2A COL21A1 GALR2 VTN FCGR2A EPOR FLT1 COL26A1 DSC2 HLA-DPB1 CD160 FZD7 CXCL17 FZD6 COL11A2 COL24A1 NECTIN2 EFNA4 LAMC1 ACKR2 COL19A1 AGT EDA BMP2 LTBR CD44 IDE ADORA2B C5 THY1 TNFSF12 PTGIR CD74 CADM3 MST1 EPHB3 SELP COL7A1 PDGFRA INHBE CCR10 CXCL1 NRG1 COL22A1 CCL2 WNT4 TNFSF11 COL4A5 FZD9 COL4A2 COL4A4 POMC GPR37L1 LGALS9 BMP7 TNC SIRPA IAPP CD226 TNFRSF10A FGF18 CD52 F10 CCL4 NOTCH3 DLL1 COL18A1 EFNA1 KISS1 CCL3L3 LAIR1 FGF17 COL3A1 FBN1 CD96 EPO EPHB2 TNFSF10 PLXNC1 PGRMC2 FGF19 COL9A1 SELE NCAM1 NCR3 EPHB6 NTSR1 GAL GP1BA CCR1 TNFSF14 CORT AVP NPR1 COL9A3 WNT7A C3 IL15 HLA-DPA1 ANXA1 CEACAM6 RSPO4 COL13A1 NPR2 TNFSF9 CSF1R PODXL EGFR PDCD1 PTN NRP2 XCL1 CEACAM1 MET SAA1 PDGFA FGF10 F2 EPHA2 CLEC2B ADCYAP1 C5AR1 EPHB4 JAM2 COL1A1 CD28 CDH1 EPHA1 CADM1 ADGRV1 PDGFRB APP INHBC CXCL10 SEMA4A CD48 NPPA GRIN2A WNT2B COL5A2 SELL BTC COL15A1 EGF NMU COL4A1 MERTK FN1 HLA-C PTPRC COPA ANGPT2 RLN1 CCR2 VWF TNFRSF10C MSTN TNFRSF1B PLD2 TNF COL8A1 TG COL4A3 COL27A1 COL6A6 CXCL12 FGFR4 CX3CR1 ERBB4 EPHA4 OXT CALCA FGF7 CD40 SPP1 CXCL11 INHA EFNA5 FGF1 HLA-F LGR5 CSPG4 BDNF ADRB2 NOTCH2 RSPO3 SPN CXADR IL16 WNT3 CMKLR1 FLT4 JAG1 COL6A1 COL16A1 TFF1 EREG CCL4L2 FGF2 GALR3 CD55 NRG3 FGFR3 ADGRG5 MIF CCN6 ACE2 TYRO3 PLAUR LRP1 COL4A6 AXL TNFRSF1A PLXNB2 GDF11 EPHB1 KDR COL6A2 CD99 CD72 CD2 ICAM2 NTF3 CXCL8 PTHLH DPP4 WNT5A GPR37 GALR1 SEMA7A JAM3 COL9A2 ICAM1 IFNG NPR3 NECTIN1 CCL19 GHRHR ADORA3 PROS1 HGF TGFB2 NRG2 MMP2 LRP5 PF4 SCGB3A1 ACVR2A ADORA1 CRTAM TNFSF4 PTGER3 EFNA3 COL14A1 CSF1 PLXNB1 F11R KLRB1 CCRL2 TGFB3 GRIN2D SEMA3E FGFR1 COL5A1 VEGFA GDF9 CD6 RLN2 TNFRSF10B GRN CXCL2 PECAM1 TGFB1 TNFRSF13C NGFR IGF2 FAM3C LRP6 PVR CXCL5 ICAM3 GPR19
Column: EMS151900-supplement-Figure_5_Source_Data.xlsx-Adult-gene_a

Genes (323): TNFRSF9 P2RY6 HEBP1 CXCR4 FPR3 SMO EPHA6 CD83 MET EPHA2 XPR1 BMP2 IL10 NRG1 PDGFD WNT3 EPB41L1 TYRO3 APP CCR10 FZD2 SLC7A1 SIGLEC10 WNT7A CCR1 SEMA4G NMUR1 CCL19 CCL4L2 PLXND1 ITGAL GRIN2C CCL14 PILRA CLEC2D JAG2 RSPO4 MIF BMP6 F11R WNT5A TGFBR3 CD209 NPPC FPR1 SEMA6D FZD4 NOTCH3 C5AR2 CD38 SEMA7A AREG SIGLEC1 TNF AGER IDE SLC1A5 GPR35 CCN3 LRP1 TNFSF10 TNFSF11 COPA TEK PTGER4 GDF11 IL34 CCL4 CCR5 ASGR1 CCL13 CD22 WNT4 ERFE DAG1 ACVR2B NRG4 LCK FGFR3 INHBA PTPRS ADGRG5 CLEC4M VEGFC GALR1 CADM4 CCR2 NECTIN1 CCL20 AGTR1 KISS1R CD86 LGR6 DLL3 MST1R CCR4 KITLG ALCAM LSR FGF9 NPR2 CELSR2 DPP4 SORT1 PDGFRA PTPRK DSC3 CSF1 CKLF EGFR PSAP GPHA2 TNFSF13B ANTXR1 LTBR GAS6 NTRK3 FLT4 SCGB3A1 INHBB CD96 FAM3C NECTIN3 DSG2 MS4A4A CCL3 DDR1 CCL27 GDF7 EPHA1 EPHA7 ACKR3 FLT1 BMPR1A TNFRSF1B ADM NTF3 INHBC PTN NOTCH2 CD226 MARCO VEGFA ESAM BMP7 BMP5 CELSR3 EFNB2 ROR1 RXFP1 NTS CADM1 IL7 EFNA3 INHBE GUCA2B GAL AGTR2 IL1RN SELL GUCA2A KLRF1 EDAR COLEC12 DLL4 NCAM1 BTC NOTCH1 OSM SCTR TNFRSF14 CADM3 ADGRV1 GLG1 EPHB1 TNFRSF4 AMH GALP KL EPHB2 EFNB3 TNFRSF12A KDR FAS SELPLG SEMA3A SEMA4D VIPR1 NECTIN2 CXCL9 SPN GDF10 FGFRL1 TNFRSF11A BDNF IL15RA ADM2 JAG1 LILRB4 VSIR AXL CCL3L3 GHRL IGF1R CD24 CXCL12 ACKR4 MSTN NCR3LG1 CD58 SEMA3F RARRES2 EDA2R ALOX5AP WNT2 RPS19 LILRB1 EFNB1 GDNF EDNRA LIF MRC2 PDGFC FZD5 TGFB1 MC1R FZD8 FGF7 EFNA4 CCL5 PLAUR BDKRB1 LDLR HAVCR2 CCL2 IL1B CD200R1 ACKR1 EPOR TGFA ARF1 SORL1 FGFR4 CD47 NECTIN4 NETO2 ANGPT1 CCL28 SSTR1 CD44 IL11 FGF23 LTB PTH1R CD274 KLRG1 JAM3 ROR2 CX3CL1 BMP4 FZD3 SEMA4C NPR3 IL16 OXTR CLCF1 PTPRZ1 CCL15 LGR4 TNFRSF1A FZD1 CNR2 VEGFB EGF ENHO IL33 ERBB4 C5AR1 CD34 RSPO2 NOTCH4 EPHA4 TNFSF9 CEACAM6 CD244 PDGFRB FAM3B FGFR1 HBEGF IGF2R GRN TNFRSF25 CCL23 LILRB2 NTRK2 MRC1 C3AR1 GDF6 BAG6 ENTPD1 CALCR RSPO3 EFNA5 SEMA3C EPHB4 NGFR SIRPA NPR1 HGF CD177 ADGRE5 PGF TNFRSF10D IL15 FPR2 EPHB3 ALB FGFR2 ADRB2 VIPR2 SELE RIPK1 ERBB3
Column: EMS151900-supplement-Figure_5_Source_Data.xlsx-Adult-gene_b

Genes (429): CPVL RHBG GRIA3 RPLP0 PTOV1 ANAPC11 PSIP1 RPL5 APOA1 TUBB4B GAPDH TSTD1 ECH1 TMEM219 THBS4 RPSA CLIC1 TM7SF2 NPM1 BTF3 PHB1 CCNI HNRNPA1 CD7 LIPC CCDC183 TMEM106C C1QTNF12 PRELID1 RPL29 DKK1 ZWINT PCOLCE RPL13A TOP2A PMM1 RPS24 PEG10 CYP3A7 TMEM141 ANGPTL8 POLR2E SERPINA5 NDUFB11 ERP29 POLR2F ASMTL RPL4 RPS13 IGSF1 PHLDA1 SERPINF1 RPS3A LGR5 COPS6 RPS15A RPS4X RPL32 LDHB EBP NME4 FKBP11 SELENOW GJB1 HCFC1R1 ATF4 TRAPPC6A DNPH1 RPS10 HES1 EEF1A1 ADH1A RPS7 RPL30 RNASEH2C TTR GATD3 MRPL43 SLC29A4 TMED9 RPL7 TMEM150A ITM2C TMEM9 PIH1D1 KDELR1 NDUFS4 PEBP1 RPL23A PFN1 EIF3D RPL26 FABP5 RPL18 PHYH DNAJC4 RNF181 RANBP1 POP7 TMED1 TRAP1 RPS6 RPL10A SYNGR2 BCAM TTC3 RPL18A MAGED2 GPC3 KRT8 SPINT2 STUB1 OAT EIF4A2 PTTG1 MVD SNRPN ARSL ID3 PPP1CA TGFBI PLD3 ALB AP1M2 PEG3 P4HB RPS27 RPL11 TUBB RPL23 MPLKIP LRPAP1 HNRNPA0 SNRPB ALKBH7 DMKN RRM2 NDRG2 RPL36 CYP26A1 IDI1 HNRNPDL SAT2 APOM MYL6B RPS3 NKD1 SP5 MRPS6 EEF2 CHST13 GALK1 MCM7 CDK4 MYADM SSR4 EEF1D ZNF503 MTARC1 NACA PRODH2 BEX3 EIF3E YIPF2 GATM CUTA RPL35 SLC16A3 MCRIP1 SERPINA6 RPS9 SDC2 UBB RPS17 RHOC PRAP1 YIF1A MMP11 NUDT16L1 MGST2 TMEM97 CENPU SERPIND1 CTNNAL1 LTA4H RPL19 PDLIM7 TMSB4X RPL3 CD99 SMIM1 GGH IMPDH2 ADISSP VIL1 CETN2 AURKB MEA1 FOXA3 AKR1C3 RPLP1 H2AC25 AFP GADD45GIP1 FAAP20 TPI1 NREP RPL8 SULT1E1 REC8 NDUFAF3 ENO3 SPAG7 CHID1 CCN2 HHEX SERPINA11 GSTM3 PBK DUSP9 RPL15 RPS27A DCXR GNAS APOH CPNE1 RPL7A ACAT2 RPS25 QPRT ENO1 FBLN1 ISYNA1 RPL28 AMN NAA10 PFKL CIRBP TRMT112 PAH AKR7A2 RPL9 MMD CSNK2B COL2A1 AKR1B1 PPP1R16A F10 MMAB RPS8 RPS19 RBP2 NEU1 GCAT RPL12 PYCR1 CDC42EP1 ST13 ERGIC3 SERPINA4 YIPF3 DDAH2 TECR MAGED1 CNTNAP2 MACROH2A2 INSIG2 ZNRF3 SMYD2 IKBIP MRPS34 RMI2 RPL35A MARCKS RPS18 TUBG1 METTL26 HSPA1A PRDX5 LSM4 SLC25A6 RPS2 RPL6 RAB34 RPL27A TMEM86B SPINK1 RRP7A RPS12 KLHDC8B LECT2 MYL5 TMED3 SIGMAR1 NUDT14 NAP1L1 TFF3 FOS UBA52 MKI67 CDC20 HES6 MVK TINAGL1 CDKN3 ZNF581 TCEA3 NEDD9 CENPW PGAM1 PKM EEF1B2 ERCC1 FBL APLP2 RPL24 RPL13 TMEM160 STMN1 H1-0 BNIP3 TKT ATP5MC2 FAM3B SULT1A1 PGLS BEX1 ITIH2 EIF3L BIRC5 CDK1 NIPSNAP1 MPG RPL21 GCSH AHCY CKAP2 PRMT1 CENPM CCND1 MZT2A TSPAN4 RBP1 EIF3H PPIA NAXE TNFRSF12A APOA2 RPL39L CYP1A1 ACTB RELN SHMT2 MYDGF TRAPPC1 FIBP SERPINE2 RPS15 FKBP8 PHPT1 GSTP1 ADH4 RPL22 FCGRT UBE2C TYMS NT5DC2 PIGZ JAML RPS5 GDF15 EIF3F QPCT ATP5F1A LAPTM4B BNIP3L GLTPD2 IGF2 CYP19A1 MDK COPE CKB KRT18 NELFE ACTG1 GPX4 PHGDH CYB5R3 AHSG RPS16 PABPC1 GNB2 UBE2T CYBA DLK1 RPL27 SLC13A3 GLUD1 ACSS3 NOP53 MAD2L1 H2AZ1 RPS23 PTPRS AIG1 RBM3 ITIH1 RPLP2 GINS2 ANXA9 MYL6 DIO1 ASPM RPS14 MARCKSL1 RPL22L1 NPW C8orf58 TK1 DDIT4 NT5C3B RPL10 APOA5 TMED6 RACK1 RPL14 RPL31 TF ELP1
Column: EMS151900-supplement-Figure_6_Source_Data.xlsx-DEG_HBO_differentiation_to_hep-Unnamed_6

Genes (536): EFHC1 PALM3 TGM2 IL13RA1 UPP2 PDK1 TMCC1 JUNB ADM TMEM38B APOC3 CD3D PKIB HSBP1L1 PTGR1 SPAG4 HSD3B7 TMC5 BHMT PTPN3 KHK IL32 TRIM15 NBL1 BHLHE40 CEMIP2 PITPNM2 SLC6A8 UGT1A1 EPPK1 VKORC1 WFDC2 HAMP PNPLA2 SERPINE1 PNRC1 RORC ZBTB21 CLDN4 PLIN4 ZFP36 DIPK1C KLF6 CTSD CASP4 FBXO2 RND1 C6 CFHR1 HLF TSPAN8 C8G CYP3A5 CDKN2C EGR1 ARFGEF3 GAST LRG1 GHRHR PLEKHF1 SPATA6L ZBTB7B CCDC28A SERINC2 NR1I2 SHC1 CES2 KLHL2 HLA-B LYZ KLF9 TAP1 CYP4F12 TNFSF10 PLAAT3 SLC15A1 TMEM176B LCN2 PER1 CDA ATP2B4 LRP4 C1QTNF1 CFHR3 COXFA4L3 CTSA GBP1 A4GALT FGL1 PTPRF C3 APOL6 ASIP ME1 RAMP1 TSKU TPRN UNC5CL ABHD5 C1orf226 GFOD2 CFHR5 ADAMTSL4 TMEM92 CA12 TNFSF14 RAB3B ARPC1B INSIG1 SMPD3 SERPING1 GLCE PON1 KLF4 NOS1AP SQOR MVP CIDEC KAT2B CXCL2 CYP4F3 GCLM APOL3 TBC1D2B NFKBIA UGT2B4 SOD2 ETNK2 SOWAHA GCNT3 DOCK9 TTC39A CYP2D6 HABP2 PIK3AP1 G0S2 ATF3 LPIN3 HRCT1 CFH PARP14 TKFC DOCK5 CD44 MBL2 CCL20 SERPINA10 N4BP2L1 ANPEP TLR3 TIFA DPP4 ANXA2 PAPSS2 ICAM1 RRM2B MAOA BTG1 GADD45B FLNC PLGLB2 TNS2 OSMR CXCL13 SERPINA3 S100A14 COXFA4L2 APOA4 UGDH SLC38A8 MTMR11 FXYD3 BCL2A1 GREM2 EGLN1 SEZ6L2 NOL3 OSBPL10 PLXNB2 PIM1 MAT1A SLC22A7 ACSM2B GPR155 OSGIN1 F13B LDHA FOS LTBR MT1A ARG2 C9 LGI4 IFITM2 DHRS7 IGFBP4 ACSL1 GC NFIC ERO1A EHD2 C1RL AOX1 SUN2 PDE11A LGALS3 CD24 SPSB1 HS6ST1 PXDC1 PFKFB1 PLIN5 SYT7 MAPK4 DAO NAMPT SH3BP2 PIM3 IFNGR1 IL1R1 CYP4F11 CPM IL18BP SLC34A2 RNF103 DHODH ERRFI1 SLC40A1 CP ATL3 CDKN2A CFI ETV7 TYMP PLAAT4 CDCA2 KLKB1 GPX2 BEST1 GBP2 ABHD2 ADAM15 UNKL CYP2C9 ETS2 HTRA1 PRKCE CYP7A1 PCDH1 TP53INP1 SLC31A2 SYNPO PFKP ALDOC GPC4 JUN MPZL3 PLAAT2 TP53INP2 P4HA1 PRG4 LPIN2 CES1 HCAR2 PLOD2 SGPP1 ACSL5 SOCS3 MYO1B ADSS1 GK UBE2L6 CNN3 FCGR2A ACSM5 BBC3 ACKR2 PRAP1 NABP1 CES4A BCL3 ELF3 CIMAP1B FUT2 FAM219A LPIN1 RNF152 SHFL THRSP SEMA4B AKR1C4 MYORG ECHDC3 PIK3IP1 CPT1A HCAR3 CTSL C11orf96 SYNE2 SLC22A10 DIO1 SOS1 SYBU RHOB HPGD LOX HK2 SLC2A5 ABCG5 B2M GSTA1 LBP GPT IFITM3 NAPRT CADM1 DUSP23 C8B DEPDC7 GPR157 G6PC1 BCAT2 CDC37L1 FGG NFE2 CDKN1A ATP8B1 SAT1 LRP10 PAG1 BLNK IER2 CYP8B1 PLA2G2A RARRES2 UNC93A TAPBP APCS NETO2 SAA2 CEBPB GADD45G SGK2 PLGLB1 ABCB1 ABCA6 ABLIM3 MOGAT2 ACACB SULT1B1 ACTR3C TNS1 PSD3 TCAF2 RAB31 TNFRSF1A PSMB9 AGXT GBP3 BIRC3 SDCBP2 PALM2AKAP2 USH1C CFHR4 OAF PPARA PRSS3 LACC1 HPR PLAGL1 ADH1B ABCA5 EPS8L2 TMEM45B CFB NUPR1 AP1M2 RNF125 ACSM2A SORBS1 VASH2 RBCK1 GNAZ TRIM69 SLC6A1 HLA-C IFITM10 BAAT SAA4 CHRDL2 NFKBIZ PPP1R3C C1R IL6ST APOL1 FAS MGLL NMT2 PELI1 BHMT2 STEAP3 TIPARP SAA1 CA9 AZGP1 FOSB ZMAT3 HP CYP1A1 NFIA TNFAIP8 SELENOM TIMP1 NUDT7 ALPK1 CYP2E1 ISG20 ABRACL PPDPF SLC22A1 CD47 IL1RN HAO1 FLVCR2 ST6GAL1 SEC14L2 PSMB8 LEAP2 ORM2 CRP NDRG1 SLC51A TRIM38 CARD6 ITIH3 FAM13A TTC22 MTUS1 AQP9 KLF13 FGA TRIM8 IRF1 CMBL TRIB3 MX1 GPAT3 ZXDB ENOX2 CFHR2 CEP15 NCOA7 CYP21A2 ADIRF LPA TMEM176A LRP11 SLC28A1 GDA P4HTM PPARD LDLRAD1 C1S MR1 TPST2 EPDR1 NNMT SPARCL1 TLCD2 ATAD3C ETV3 DUOX2 TUBB2A GBE1 EGLN3 HIGD1A C11orf24 DUSP1 CREB3L3 MAPK13 B3GNT5 AGPAT2 APBB1IP HAO2 SGK1 MT1B SDCBP ANGPTL4 GLRX LIPG CTSS RASSF4 RAB27A HSPA4L HIF3A H6PD ZNF274 SLC35C1 ACSS1 ABCB4 PHKA1 NFIL3 APOL2 ITIH4 ARRDC3 SLC41A2 SLC37A4 TMEM191B CYP1B1 B3GNT3 ABCC3 ORM1 SLC16A3 F2RL1 GLS2 GAS6 CD68 ANGPTL8 SHMT1 IP6K3 HILPDA C4BPA FOSL2 ZC3H12A IL15RA MGST1 CEBPD STOM RPRD1B SP100 CLDN7 FKBP5 PARP9 TNFRSF21 MOCOS GJC3
Column: EMS151900-supplement-Figure_6_Source_Data.xlsx-DEG_HBO_differentiation_to_hep-Unnamed_12

Genes (465): IKBKG GBP3 SAA1 SLC25A24 BCL3 HLA-B MAPK13 IRF1 UQCRQ SLC6A1 FOS HAMP CFHR1 MGLL C3 CFHR4 SERPINA3 IL18BP FXYD3 PGK1 RND1 TMEM38B TNFRSF21 CCDC28A SERPINA10 HRCT1 ATP8B1 ANPEP SLC16A3 EGLN1 IL4R RAB27A ARPC1B CTSS RAMP1 HMOX1 ZFP36 ACSL5 IL1RN TRIB3 SAA4 TP53INP1 SERPINE1 LCN2 OSBPL10 ADM CA12 CFHR5 TMC5 GLCE RORC SLC35C1 RHEX CYP1A1 UBE2L6 PLIN5 GPT P4HA1 LGALS3 BEST1 NETO2 AQP9 TIMP1 PLIN4 B3GNT5 ORM1 TPST2 RHOB SDCBP2 SLC22A1 CYP4F11 CEBPB ADIRF TMEM45B NFKBIZ NMT2 MAOA TSKU LPA EFHC1 CFHR2 PPARD TPRN HIGD1A DUOX2 ITIH4 SDCBP CES1 APOL6 SH3BP2 ATAD3C BLNK RAB31 FAM13A GPI CTSL HP PSD3 ACTR3C GK AGXT CYP7A1 SPP1 PLA1A CXCL13 FGA ARRDC3 LRG1 CD47 UNKL GAST PLEKHF1 GCKR TP53INP2 PSMB9 GBP2 NOS1AP ACSL1 CD3D MOGAT2 BAAT CYP2C9 TNS2 PLAAT4 CLDN4 EPDR1 PLSCR1 EGLN3 APOL2 NNMT CXCL2 CPD F13B ZC3H12A GJC3 BHLHE40 LOX ABRACL UNC5CL ABCB4 HSD3B7 EGR1 MTUS1 DIPK1C ZMAT3 LAP3 CIMAP1B HK2 CES4A FOSB APCS IGFBP4 HIF1A NABP1 NOL3 ME1 GPR155 SHMT1 KLF9 ACSM2A ARHGEF16 C11orf96 TGM2 AOX1 HPGD CDC37L1 TLR3 KLF6 GADD45B ERRFI1 IP6K3 PDK1 GPR157 SP100 TRIB1 FGL1 COXFA4L2 CTSA ABLIM3 TNFRSF1A PLXNB2 FADS1 ADSS1 ABCC3 SELENOM ALDOC PON1 HSPA4L EPS8L2 SLC28A1 IL1R1 ISG20 CCL20 GBP1 TNFAIP8 SUN2 TCAF2 LDLRAD1 BTG1 STOM C11orf24 ETS2 GCA STEAP3 CHIC2 LDHA MAT1A CD44 MUC3A HIF3A CA9 SRD5A1 RPRD1B GLRX SLC15A1 NFIA PIM3 GPC4 OSMR NUDT7 C9 TMEM92 NFIL3 SERINC2 SAA2 CD24 HILPDA ALPK1 IL32 ADAMTSL4 TBC1D2B S100A16 PTGR1 UGT1A1 C1RL ANXA2 SQOR ARFGEF3 SAT1 SYBU LYZ PPP1R3C NFKBIA CDCA2 GDA S100P PIK3AP1 CYP21A2 SOCS3 ERO1A SGK1 LBP SPAG4 CD68 CEMIP2 ACSM2B TYMP LRP4 PLAAT3 NUPR1 CREB3L3 SGK2 IFITM3 IMPA2 MOCOS PXDC1 TNS1 CYP8B1 SNX10 CDKN2A FKBP5 PLCXD1 LEAP2 H6PD FGG FCGR2A PCSK1N CEP15 S100A14 PSMB8 TUBB2A CFI PKIB EPO GBE1 GPAT3 ETNK2 G0S2 ADH1B SLC2A5 FOSL2 SKAP1 JUNB ZBTB16 APOL1 CYP4F12 CP BCAT2 ENOX2 ANGPTL8 CNN3 NT5C3A GADD45G PRKCE ABCB1 ARG2 UGDH MR1 ORM2 SHC1 KLF13 NDRG1 PAPSS2 SPSB1 CES2 MTMR11 TIFA MBL2 A4GALT HAO1 TAPBP HLA-C PELI1 CFHR3 ZBTB7B PNRC1 GC PARP14 ADAM15 HTRA1 PFKP CDKN1A CASP4 APBB1IP ICAM1 RASSF4 B2M KLF4 SLC38A8 PLOD2 C4BPA ASIP SOD2 IFNGR1 TAP1 SYNE2 LTBR DHODH PALM2AKAP2 SMPD3 GPX2 ACACB ELF3 NRBF2 AGPAT2 HPR SYT7 OSGIN2 PLA2G2A CYP3A5 TUBA4A USH1C WFDC2 IL13RA1 AKR1C4 APOA4 BHMT C6 CYB5A ACKR2 CFB DOCK5 ATF3 SLC41A2 LGI4 PID1 CIDEC COXFA4L3 MYO1B IER2 HLF BBC3 CRP OAF G6PC1 CFH MVP DUSP23 NAMPT SULT1B1 C8G KHK ZBTB21 EPPK1 SH3BGRL3 RNF152 PRSS3 PTPRF N4BP2L1 PAG1 ANGPTL4 ABHD2 GAS6 BCL2A1 TNFSF10 AZGP1 NQO1 PITPNM2 MGST1 RAB3B SEZ6L2 C1S S100A9 LRP11 FBXO2 RAB5IF PLAAT2 GRB14 FAS NCOA7 RBCK1 KLHL2 SLC22A10 ID2 CHRDL2 TNFSF14 HAO2 CPM PRG4 ITIH3 JOSD2 PIM1 GCLM ACSS1 INSIG1 GREM2 TMEM191B C1QTNF1 TLCD2 VKORC1 CYP2E1 APMAP CEBPD PYCARD SPATA6L PYROXD1 LRP10 CLDN7 FLNC LPIN2 MPZL3 FNDC4 NFIC UGT2B7 SORBS1 HCAR3 IFITM2 SHFL SEMA4B THRSP C1R LIPG BIRC3 TMCC1 TSPAN8
Column: EMS151900-supplement-Figure_6_Source_Data.xlsx-DEG_HBO_differentiation_to_hep-Unnamed_24

Genes (511): GREM2 TIFA TP53INP2 ANXA2 C11orf24 NENF HAO2 FNDC4 RALGAPA2 S100P GBE1 C1QTNF1 HCAR3 RBCK1 ACVR1B ERRFI1 NOL3 SERPINA10 F2RL1 SHROOM1 SPRING1 APOL2 HIF3A TLE3 PLXNB2 CRP CIDEC BIRC3 OSGIN2 ADAMTSL4 GPAT3 TAP1 VWA1 LGALS3 RHOB CPM UNC5CL CHRDL2 TIGAR TCAF2 CFHR4 SLC30A7 PTGR1 MOCOS SYNE2 FAM219A ABCA5 PER2 PHKA1 HSD3B7 SERINC2 SHC1 EGLN1 CD24 FBXO2 CYP7A1 SOX9 PLAAT2 GRB14 AKAP7 G0S2 PIM3 KLF9 MROH6 HMOX1 CA12 WFDC2 SERPINA3 MIDN APBB1IP ALPK1 ENDOG TSPAN8 PITPNM2 SERPINE1 AZGP1 FHIP2A TLCD2 EHD2 NUPR1 MBL2 CD44 CD38 LPIN2 TGM2 ZC3H12A EPO OAF FOSL2 PRXL2C RUFY3 GPR155 EGLN3 PXDC1 SLC15A1 HPGD TMCC1 CDC37L1 LYN TMEM45B CDKN2A PCDH1 MAT1A JOSD2 SLC25A24 SLC2A6 CPD PRSS3 FADS1 S100A9 SH3BP2 KHK GPC4 PIK3IP1 PAG1 CFHR3 NBL1 ETS2 TAF10 TLR3 SAA4 ADAM15 CYP1A1 TSKU KLF13 GLCE ARFGEF3 SALL1 RAB5IF FNIP2 PNRC1 LRP4 COXFA4L3 APCS ANGPTL4 PFKP CHPT1 IL6ST CCL20 APOL6 PTPRF IL1R1 PPARD FCGR2A UGT1A1 PALM2AKAP2 CIMAP1B TTC39A TPRN NNMT TRIB3 SLC16A3 CEMIP2 ABHD2 CLDN7 DUOX2 RAB31 BCAT2 BCL2A1 RAB27A NRBF2 LTBR LRP10 AKR1C4 SDCBP2 DYSF TIMP1 DOCK9 EBPL IL32 UGDH LOX H6PD GDA COXFA4L2 ANGPTL8 DOCK5 SEC14L2 S100A14 MGAT4B VASH2 SPINK1 SAC3D1 CCDC71L APOL1 RNF152 MYH14 LPIN1 APOL3 PSMB9 CFHR5 OSMR CES1 TTC22 ZBTB7B MR1 SAP30 YBX3 PAPSS2 MFSD12 PIK3AP1 SGK2 CYP21A2 ISG20 SEMA4B CITED2 ZMAT3 FXYD3 MTHFR CLTB TMEM92 C6orf62 NQO1 ACSS1 NOS1AP HP SYBU SAA1 PELI1 OSBPL10 SOD2 HIF1A LPIN3 SLC22A10 KLHL2 LDHA PLIN4 IFITM2 PCSK1N GBP3 CYP8B1 ELF3 ETV3 BBC3 F8A1 PSD3 PLOD2 SYT7 ENAH ORM2 RAB3B IGFBP4 ABCB4 ADSS1 SELENOO FAM20A SOWAHA SKAP1 PLAAT4 PSMB8 ZBTB7A IFITM3 HAO1 SLC34A2 RBM47 CXCL13 FKBP5 UGT2B7 TMC5 NCOA7 ACSL5 HLA-B TNFSF14 FGL1 PPP1R3C PKIB MAP2K6 CDCA2 ITIH4 HILPDA CXCL2 EPS8L2 ACSM2B SAA2 RRAS2 ACSM2A SLC38A8 P4HA1 EFHC1 MUC3A IMPA2 SLC28A1 CARD6 TMEM191B SLC41A2 STEAP3 BCL3 ADH1B PLA2G2A EPDR1 C1R RAB26 ERO1A CD3D PLEKHF1 NACC2 DHODH NETO2 OTULIN STARD10 CYP2C9 HPR FAM107B HSPA4L LCN2 CYP3A5 USH1C SPAG4 CP NMT2 INSIG1 CEP15 TTYH3 SLC6A1 CREB3L3 MTMR11 BRI3BP CYP4F11 SRD5A1 DIPK1C TNFAIP2 BLNK LONP2 PTMS FAABTP ATL3 TRIM15 PLAAT3 SUN2 TP53INP1 NFIA SLC2A5 ARHGEF12 RASSF4 TYMP ARHGEF16 FRK TRIM38 GADD45G SMPD3 ARRDC3 SHFL RPRD1B SPATA6L CES2 LYZ PHACTR2 ME1 A4GALT SORBS1 MOGAT2 CRLS1 SHMT1 GAS6 LIN28B C1S MAPK4 C3 TBC1D2B IRF1 ZXDB FLNC SOCS1 GCLM NABP1 GCNT3 DNASE2 LRRC8A ARPC1B SULT1B1 EPPK1 WHAMM CYP2E1 RAC1 DUSP23 GBP1 CEBPB EVL SLC44A1 DTNA GPR157 ZBTB21 SDCBP APOA4 MPZL3 LACC1 IP6K3 CFH ABCC3 TNS2 PIM1 RNF213 IL4R PRKCE FUT2 SAT1 YWHAH MGST1 TPGS1 HLF RRM2B ABRACL RHEX ORM1 NHERF2 SGPP1 B3GNT3 ENOX2 IL13RA1 GAST S100A16 ADIRF PLS1 SYNPO SLC22A1 C4BPA GJC3 FAS COQ10A PDK1 ARG2 HTRA1 TNFAIP8 SPSB1 ACTR3C CDKN1A LEAP2 LDLRAD1 GBP2 RORC GFOD2 AP1M2 C1orf226 ASIP ATP8B1 KPNA6 LIPG NFIC PLIN5 C8G ARMC10 SETD7 THRSP TRIB1 GPX2 PCSK5 SEZ6L2 CLDN4 TNS1 C6 UNKL BTG1 AOX1 SPP1 PYROXD1 ATAD3C CASP4 CFHR2 GPT BLOC1S4 GLRX IFNGR1 LRP11 B3GNT5 INAFM1 ACACB SOCS3 PALM3 CNN3 HRCT1 C11orf96 AQP9 C9 DAO ADGRD1 TAPBP SGK1 DPYSL2 SIRPA SLC30A1 PDE11A CEBPD MGLL HK2 CA9 MVP PLCXD1 IL18BP NFIL3 IL15RA SELENOM CFHR1 LBP SNX10 PARP14 KLF4 ABCB1 ITGAV ACSL1 PTPRG USP38 HIGD1A ABLIM3 LRG1 CTSS SLC35C1 ACKR2 RNF103 UHMK1 NAMPT TNFRSF1A
Column: EMS151900-supplement-Figure_6_Source_Data.xlsx-DEG_HBO_differentiation_to_hep-Unnamed_36

Paper: PMC7617064 (part 14 of 20)
